Paper: PMC8602392 (part 1 of 3)
Gene lists read by software from the paper's tables and supplementary files (Rummagene). Names were converted to human gene symbols, whatever the organism studied; row order is not kept.

Column: mmc6.xlsx-Monocle3_Residual_Trajectory_DE-Table_S6_Monocle3_residual_trajectory; mmc6.xlsx-Monocle3_Residual_Trajectory_DE-Unnamed_1
Caption: Supplementary Table S6Monocle3 residual trajectory
Genes (95): CCNB2, INPP5D, TOP2A, CPA6, PRR15, NMU, FOXQ1, KIF20A, CLSPN, KHDC1L, C2CD4C, ASIC4, AKR1C1, GLT1D1, OPTC, DLX4, CCDC152, FAM43B, TGM1, SLC35D3, GPC2, AREG, SMIM5, IQGAP3, SYT10, DMRT3, GRIA3, MYOM1, FGF18, PBK, POU5F1B, HAS2, MYL3, DLGAP5, EDARADD, C7orf33, GREM1, MKI67, OSCAR, SLC23A3, LY6H, LRRC4, SGO1, TROAP, RAPSN, ICAM4, MOGAT1, FST, KCNJ2, GSTM5, LEF1, ZCCHC12, RIPOR3, SPC25, NR1H4, ZNF488, MYOM2, SPINK2, NEURL1B, CENPI, MPP4, CLDN11, PLCL2, FGF1, GHRL, RBM20, STK32B, BUB1B, TMEM179, FMO1, CALHM2, GRID2, FMO5, C11orf96, CCL26, CDC20, NTRK1, GABRA1, RFPL2, JMJD7-PLA2G4B, PTH1R, TNFRSF11B, CFAP157, MIXL1, S100A14, NEURL1, CRIP1, CEP55, ST8SIA5, NRARP, GTF2H4, MSH5, NPR3, DNAI3, KIRREL3

Column: mmc6.xlsx-Monocle3_Residual_Trajectory_Ge-Table_S6_Monocle3_residual_trajectory
Caption: Supplementary Table S6Monocle3 residual trajectory
Genes (96): HAS2, GSTM5, CEP55, ST8SIA5, SPC25, POU5F1B, CLDN11, ZNF488, RBM20, CPA6, GREM1, MPP4, GRID2, ZCCHC12, NRARP, GPC2, NEURL1, AREG, FMO5, TROAP, C2CD4C, FST, S100A14, AKR1C1, CFAP157, KHDC1L, FGF18, NEURL1B, GRIA3, FOXQ1, RFPL2, GHRL, DLGAP5, MYOM1, CCNB2, CCL26, GLT1D1, LY6H, RIPOR3, CDC20, C11orf96, SLC35D3, KIRREL3, ASIC4, TOP2A, RAPSN, BUB1B, DNAI3, FGF1, KCNJ2, MSH5, TMEM179, OSCAR, PBK, SYT10, LRRC4, MYL3, TNFRSF11B, INPP5D, C7orf33, CENPI, GTF2H4, ID1, DLX4, KIF20A, DMRT3, PLCL2, LEF1, JMJD7-PLA2G4B, CALHM2, STK32B, NMU, ICAM4, TGM1, PRR15, NTRK1, MOGAT1, MYOM2, CCDC152, SLC23A3, IQGAP3, SPINK2, NR1H4, GABRA1, SGO1, OPTC, PTH1R, CRIP1, FAM43B, MIXL1, CLSPN, SMIM5, EDARADD, FMO1, MKI67, NPR3

Column: mmc4.xlsx-YOUNG_CLUSTER_0-Unnamed_5
Caption: Supplementary Table S4Conserved cluster markers and Gene Ontology pathways for each subpopulation within the “Young” population
Genes (20): COXFA4L2, PTN, PCCA, GPX4, ACTA2, PTGDS, SERPINE3, CTNNB1, DCT, RNASE1, TSC22D4, IGFBP5, SERPINF1, TMSB4X, CST3, FTH1, CALD1, WFDC1, HSD17B2, VIM

Column: mmc4.xlsx-YOUNG_CLUSTER_1-Unnamed_5
Caption: Supplementary Table S4Conserved cluster markers and Gene Ontology pathways for each subpopulation within the “Young” population
Genes (56): CLU, GAPDH, CALR, RLBP1, TPM2, TFPI2, SERPINF1, TUBA1B, APOE, IGFBP7, SET, TPM1, GSTP1, SLC3A2, PGK1, MYL9, PMEL, MGST1, TTR, EIF2S3, SRSF6, SERPINB9, COXFA4L2, ANXA2, UPK3B, CTSV, TMSB4X, GNGT1, LRRC75A, DAAM1, ACTB, MDM4, INSR, MYL6, HNRNPH1, HLA-C, PKM, CD63, SPON2, CST3, PTGDS, ENO1, PHKG1, TPI1, PRDX4, ATP1B1, DNAJC3, TNRC6B, AMFR, PCCA, HSD17B2, NOG, CRYAB, IFITM3, LGALS3BP, HLA-A

Column: mmc4.xlsx-YOUNG_CLUSTER_2-Unnamed_5
Caption: Supplementary Table S4Conserved cluster markers and Gene Ontology pathways for each subpopulation within the “Young” population
Genes (15): B2M, IGFBP5, COXFA4L2, SERPINB9, DCT, DBI, SFRP1, NFKBIA, WFDC1, CTSV, PCCA, VIM, TSC22D4, H4C3, TMSB4X

Column: mmc4.xlsx-YOUNG_CLUSTER_3-Unnamed_5
Caption: Supplementary Table S4Conserved cluster markers and Gene Ontology pathways for each subpopulation within the “Young” population
Genes (360): MYL6, UBC, MFGE8, TPX2, TK1, CTTN, CDC20, MT-CO1, TUBB2B, PRSS33, TPM4, BEST1, CST3, RRM2, IGFBP5, CLU, HMOX1, RPL7, YWHAE, TPD52L1, CCN2, UQCRQ, RDH5, KPNA2, PDLIM7, MT-CYB, CHCHD10, TROAP, ZWINT, NOG, TMEM91, HSP90B1, CXADR, PLD5, AP2M1, SPATS2L, FRZB, BIRC5, CENPF, MT2A, ACTB, DBI, TSC22D1, RPL41, FTL, GLUL, WFDC1, TTLL4, HMGB1, UQCRB, CDK1, CCNA2, EIF1, GSN, HOMER2, TRPM3, UBE2C, BMP4, PRR11, ADM, DHCR24, SMC6, ARPC1B, PDIA4, TUBB6, HMGN2, RPS27L, RPRM, ANLN, NCAM1, FADS1, TUBA1A, PTGDS, ZFAND5, RBPMS, HCFC1R1, ATAD2, CKAP4, CEP55, SERPINB9, FSTL1, UPK3B, AQP1, PFN1, EIF3E, SMC4, RND3, F2R, NUSAP1, ARRDC3, NEDD4L, ITM2B, UCP2, CDH2, AKAP12, RPS27, COTL1, ERICH5, RPL21, RLBP1, MAN2A1, CENPA, CKS2, KIF20A, ZFHX4, LGALS1, PRDX1, TMSB4X, GAP43, CAP2, MYL12A, H2AZ1, TACC1, CDC25B, COL4A2, SYCE1L, PRNP, CRABP1, PPP1CB, HMMR, ACTN4, SPC25, SERPINF1, B2M, ARHGAP11A, TYRP1, EIF4EBP1, BEX3, OPCML, ESD, TMEM132A, HELLS, HSD17B2, RPS12, NUDT4, MEIS2, GNB3, CD63, DUSP4, ITM2C, MT-CO3, VEGFA, PSMA7, SELENOW, TMA7, SORBS2, WFIKKN2, H4C3, HES1, ATP1B1, ACTN1, BUB1B, TMEM98, CKAP2, NEK2, ACTA2, MARCKSL1, RPL10, EMP3, CYP2W1, RPL29, C12orf75, JPT1, UBE2T, PLK1, ENAH, APOLD1, DCT, RGS5, FBXO32, FHIT, MGST1, SLC2A1, CRX, MT1X, DAPL1, HSP90AA1, UGP2, BEX2, HSPA8, BMP7, DYNLL1, FTH1, SMOC2, HMGA1, SLC7A8, S100A10, CRISPLD1, SFRP1, PODXL, ANXA1, DHRS3, INSIG1, TSHZ2, MORF4L2, APLP2, SARAF, AHNAK, CCN1, HIF1A, ZNF106, DNAJB9, CRYAB, MYH9, EMP2, UBB, ITGAV, PBK, RBP1, PCP4, SOX9, STRIP2, FANCD2, PTK2B, HMGB2, VMP1, ELN, TMSB15A, SULF1, NR2F1, MLLT11, CYCS, RBM24, CCDC28B, CTSV, EFEMP1, CRIM1, SLC29A4, CENPW, NDC80, ASPM, TRIM59, MYL9, OPN3, IGFBP4, MARCKS, HLA-C, RPS6, UBE2S, RPL15, GNGT1, WFDC2, SERPINE3, HSP90AB1, TPRN, TMSB10, RGR, DNAJC3, S100A4, MKI67, NCCRP1, CCDC80, PTMS, SOX11, TUBB, DCBLD2, FABP5, TMEM88, DEK, CDKN2A, SH3BGRL3, ID3, KIF11, GNG11, NMU, VIM, ARL6IP1, S100A13, STK24, CYP1B1, TPM1, AURKA, CNN3, CDKN3, FLNA, TCF4, DAAM1, ARL4A, CRB2, CENPE, TYMS, GAS1, DPYSL2, PCLAF, HNRNPH1, YBX1, TAGLN, H1-10, BST2, CALR, GULP1, STMN1, RPL34, TUBA1B, CALD1, DLGAP5, SLC7A5, PLK2, ITGB8, RARRES2, MYLK, CALM2, ERMN, RACGAP1, SRRM4, NUCKS1, SET, TSC22D4, ENPP2, SERPINH1, ANKRD28, CTSH, CFL1, CADM1, CDKN1C, IGFBP2, TRPM1, MAP1B, TUBB4B, TTR, COL8A1, KIFC1, SGO1, MDK, DAB2, IGFBP7, ANXA2, TPM2, MRPS6, ABHD2, PHACTR2, SQLE, RNASE1, SPC24, SERPINE2, MT-ATP6, IQGAP3, HMGCS1, PLEKHB1, COXFA4L2, PSAP, PCCA, SCG5, FOXP1, TCEAL7, PTTG1, PAX6, CCNB2, STC1, B4GALT1, GTSE1, TNNC1, CAVIN1, SMS, TNFRSF12A, DSTN, PKM, CTSD, RPS8, PTMA

Column: mmc4.xlsx-YOUNG_CLUSTER_4-Unnamed_5
Caption: Supplementary Table S4Conserved cluster markers and Gene Ontology pathways for each subpopulation within the “Young” population
Genes (48): SCG5, SFRP1, HMOX1, BNIP3, ACTB, EGR1, FOS, GULP1, AQP1, CRISPLD1, CRYAB, RHOBTB3, DCT, ENO1, TFPI2, CALD1, SH3BGRL3, NCCRP1, PRNP, FTH1, MT-CYB, NEDD4L, ERMN, TMEM91, NOG, STC1, CDKN1C, MEST, SLC23A2, MYL9, WFDC1, WFIKKN2, GNGT1, GNB3, IGFBP7, FRZB, XYLB, CCDC80, PRSS33, B2M, PTP4A1, HSD17B2, TMSB4X, GNG11, CCNO, SERPINB9, CRX, SMOC2

Column: mmc4.xlsx-YOUNG_CLUSTER_5-Unnamed_5
Caption: Supplementary Table S4Conserved cluster markers and Gene Ontology pathways for each subpopulation within the “Young” population
Genes (97): CDK5RAP3, CD63, MT-ND1, PRNP, PLTP, PSAP, CST3, GJA1, MT-ND4, SLC16A3, SOX4, MT-ND6, RPS4X, PMEL, PCCA, MAN2A1, VIM, H4C3, MT-ND3, RPS8, TMSB4X, ENPP2, SULF1, EFEMP1, COL18A1, ATP1A1, SLC7A5, RDH5, NANOS1, EIF3E, CYCS, RPL10, SERPINF1, RPL29, HSPA5, SFRP5, ELN, TMEM132A, PSMA7, ITM2B, SLC4A2, FTH1, CLSTN1, FTL, RPL7, VEGFA, RPL3, TYRP1, RPL41, ABCC5, GOLGA8B, MT-CO3, SOX11, RPS2, CTSD, MT-CO1, COXFA4L2, RPS6, C1S, AQP1, RPS18, HSP90B1, MT-ND5, RPLP1, APOE, SPARC, SLC2A1, ABCA2, TPRN, BTG1, C1R, BEST1, UPK3B, RPL15, SERPINE3, SMS, RPL34, HSD17B2, RPS27, APLP1, ITGAV, MT-ATP6, MMP14, TIMP3, PTGDS, SCARB1, LAPTM4B, COL8A1, LGALS3BP, YBX1, MYRF, GPNMB, PTN, BMP7, EEF1A1, LGALS1, PKM

Column: mmc5.xlsx-CLUSTER_0_AGED-Unnamed_5
Caption: Supplementary Table S5Conserved cluster markers and Gene Ontology pathways for each subpopulation within the “Aged” population
Genes (6): PCCA, TMSB4X, SH3BGRL3, CRISPLD1, WFDC1, TTR

Column: mmc5.xlsx-CLUSTER_1_AGED-Unnamed_5
Caption: Supplementary Table S5Conserved cluster markers and Gene Ontology pathways for each subpopulation within the “Aged” population
Genes (12): BNIP3, FTH1, MYL9, CALD1, HSD17B2, COXFA4L2, CRYAB, MT-CYB, TMSB4X, TTR, DCT, TPM1

Column: mmc5.xlsx-CLUSTER_2_AGED-Unnamed_5
Caption: Supplementary Table S5Conserved cluster markers and Gene Ontology pathways for each subpopulation within the “Aged” population
Genes (22): MT1G, CRYAB, TMSB4X, COXFA4L2, HSD17B2, MT2A, MT1X, MT-CYB, MYL9, UPK3B, HSPA5, FTH1, PCCA, MT1F, TFPI2, TPM1, SFRP1, CTSV, MT1E, CALD1, IGFBP5, DCT

Column: mmc5.xlsx-CLUSTER_3_AGED-Unnamed_5
Caption: Supplementary Table S5Conserved cluster markers and Gene Ontology pathways for each subpopulation within the “Aged” population
Genes (118): CRISPLD1, SFRP5, S100A11, RPL29, PCSK1N, MEST, SLC3A2, ENO1, RPL41, RDH11, GNB3, RPS12, APLP2, RPS4X, SH3BGRL3, MGST1, SOD1, LAPTM4A, SMS, FRZB, RPL10, STC1, BST2, ANXA2, SERPINF1, KRT8, SPARC, DAAM2, CRYAB, RLBP1, SCG5, PCCA, PTGDS, ACTB, CCND1, BSG, STMN1, ARGLU1, PCP4, S100A13, PKM, MYL12A, IFITM2, SDF2L1, RPL39, EEF1A1, NCCRP1, HLA-C, PLAC9, SFRP1, ABCC5, GSTP1, MYL9, SDCBP, TRPM3, SMOC2, SEC61G, TMSB10, TPI1, FTH1, GOLGA8A, LAPTM4B, SLC25A37, TTR, AQP1, TFPI2, CST3, GOLGA8B, VIM, TIMP1, TSPYL1, DHRS3, KIF22, CDKN1C, RPL15, RPS6, CCN2, TMSB4X, SERPINE3, PGK1, RPS8, RBP1, ITM2C, HLA-A, GNG11, JUN, SOX9, MYL6, COXFA4L2, PGAM1, SCD, SPON2, IFITM3, LGALS1, RPS18, RPLP1, WFIKKN2, LRATD2, FAM162A, CCDC28B, WFDC1, RGR, GNGT1, HMGA1, RPS27, PRDX1, SERPINB9, SLC16A1, FHIT, UPK3B, PTP4A1, HNRNPH1, REEP5, TRIM36, GEM, TPM2, NPW, MT-ND4L

Column: mmc5.xlsx-CLUSTER_5_AGED-Unnamed_5
Caption: Supplementary Table S5Conserved cluster markers and Gene Ontology pathways for each subpopulation within the “Aged” population
Genes (6): SPON2, TTR, PCCA, SERPINE2, WFDC1, TMSB4X

Column: mmc3.xlsx-CLUSTER_1-Table_S3_Conserved_cluster_markers_PANTHER_Gene_Ontology_pathways_and_differential_expression_for_each_subpopulation_within_the_Common_Subpopulations
Caption: Supplementary Table S3Conserved cluster markers, PANTHER Gene Ontology pathways and differential expression for each subpopulation within the “Common” population
Genes (878): MCRIP2, SERPINE3, GADD45A, CTSH, BNIP3, HMGB1, UFC1, SORBS2, RPS5, CCDC90B, S100A13, CLSTN1, EIF5A, GPI, CCDC28B, MT1X, RHOBTB3, CHPF, MYL12A, DCT, DYNLL1, NDUFB2, LSM5, MRPS6, CELF2, FAM13A, TIMM8B, ELN, COXFA4L2, ETFB, C1GALT1, SEMA3B, RSRC2, RPS15, DUT, ABCA2, RPL36, RPL22, CITED2, DDIT4, SSR4, MT-CO3, SPG21, ABCC5, TMEM258, ATP5IF1, RPL12, NR2F1, POMP, TMEM59, PDLIM7, C1R, LAMTOR4, SEC11A, TIMM13, NREP, IDI1, PDIA6, FKBP2, PTMS, HLA-A, RPL6, CHLSN, HMGN3, TAX1BP1, EEF1A1, SLC25A3, CALM3, HSPB1, CDKN1C, S100A10, FLRT3, TUBA1C, CLTA, CSNK1A1, NOP10, MT2A, TOMM7, EFR3B, TYRP1, IGFBP2, GPNMB, ATP5PF, RPL23, TCF25, RPL37, CANX, RPL38, BEX1, SH3KBP1, ATP2B2, SLC6A13, EEF2, COX17, RPS18, SIX3, SHMT2, FIS1, RPL22L1, PRDX4, RLBP1, VEGFA, TSPYL1, RPS26, PDLIM5, SLC38A1, CYBRD1, RPL35A, RPS6, PPFIBP2, APC, SMC6, SEC22B, LEPROTL1, COXFA4, ITGB1BP1, SLC2A1, NOL3, UBC, CHCHD3, RDH5, SMCO4, PTN, PPA1, RPL9, GAP43, RPS2, PRSS33, HCFC1R1, VIM, BST2, LTAP1, SCD, TBL1XR1, RPL30, SEC63, TSPAN10, TPGS2, ADAD2, ATP5MG, RGS9, DNAJC4, RPL8, PSMB1, RBIS, ARID5B, METTL9, PLEKHB1, ATP5MC2, RPLP1, ATP5ME, PCBP2, SEC61B, DPP7, YBX1, NELL2, DDX17, UQCC2, RPL11, STC1, PTP4A3, PPIB, HERPUD1, CYP1B1, NUCKS1, MMP24OS, ATP1A1, FTH1, RPL4, SH3BGRL3, LPCAT1, MFAP4, ATOX1, MSMO1, EIF2S2, STMN1, GPM6A, EIF1B, SEM1, PRDX1, EID1, SPARC, RRAGD, EIF3D, COLEC12, AXL, RPS15A, RPL34, C19orf53, SESN3, PSAP, RPL23A, UBA52, MTDH, BEX3, RAB6A, FLNA, RPL31, LAPTM4A, HSPA5, MYL12B, RHOC, DNPH1, RPL28, RPS11, NOG, APP, KRT19, H2AZ1, FKBP1A, S100A4, RPL24, HNRNPA1, SDCBP, CDK18, NPEPPS, TPD52L1, SLC25A5, CTNNAL1, NDUFC1, ITM2C, SPNS2, SLC6A15, RPS14, FRZB, UNC13D, DBP, RPL13A, NEDD8, ARPC5, CDH2, RPS24, HIGD2A, SLC16A1, HNRNPM, ESD, MYL6, KRT10, ATP5F1E, RPS12, SPCS1, TRMT112, GPX3, FOS, ATP5F1B, NUCLEOLIN, LBH, PLAC9, PPP1CB, BEST1, WFDC1, HNRNPK, MARCKSL1, ZFAND5, NINJ1, DHCR24, SAT1, LEPROT, MT-ND6, TMA7, RAN, HLA-C, NDUFB5, GADD45B, MT-ND3, CUTA, NUDT14, H1-10, ZBED11, PDCD6, ERP29, RPS8, SELENOS, UBB, CPEB4, TRPM3, CADM1, ACTB, PABPC1, TPI1, ITGAV, ASPH, TCEAL4, DNAJC3, TTR, COL8A1, RBM3, SMS, MZT2B, PSMA7, UQCRB, SF3B5, TMEM256, MFAP2, ARL6IP1, RPL35, SPINT2, ARPC3, EFEMP1, PRDX5, RTL8A, MYH9, CCN2, BIN1, CXCL14, CRIM1, KRT8, SET, PRXL2A, DAPL1, CENPW, COX6A1, FABP5, COPS9, HMGCS1, OCIAD2, TSPO, MRPL41, JPT1, CHRNA3, RPS21, UCHL1, PFN2, INPP5K, METAP2, H3-3B, SMOC2, LDHB, FBN1, BLOC1S6, C12orf57, RTN4, CD44, LAPTM4B, ADM, SLC7A8, AP2B1, RPS29, TPP1, EIF4G2, STRIP2, AVPI1, RPL19, CD151, UBL5, ERMN, OTX2, ATP6V0B, RPSA, HMGN2, EIF3E, PLAAT3, ANKRD37, TXN, COX7C, NCCRP1, TACC1, CD59, GSN, NICOL1, NDUFB11, COX5B, SLC23A2, WTAP, NDUFA2, HNRNPA0, CA9, ZNF106, ANKRD28, SFRP5, SFRP1, RPL17, GNAS, RPS25, LDHA, CTNNB1, SERBP1, NDUFAF8, TMEM132A, BSG, COX8A, AP1S2, CYSTM1, CALD1, PCDH7, ATP5MF, GNG11, UQCR11, GTF2F2, UQCRFS1, POLR1D, FNIP2, PKM, BNIP3L, CALM1, MAGED2, RPL7, PCNP, TBCA, NDUFA1, SOX4, B4GALT1, RPL29, DAAM1, MAN2A1, IER2, MFF, ACP1, SSNA1, AP3S1, BCAT1, TPM2, ZFP36L2, TMED2, CHMP2A, GNB3, PDLIM4, SYNE2, PCBP1, EDF1, PRNP, PDIA3, EIF4A2, PTP4A1, RPL10, NDUFS4, ITPRID2, ELOB, PHKG1, UQCC5, MT-ND4L, ARLN, UGP2, RPL15, SEZ6L2, C1S, TMEM98, NDUFA3, PTGDS, COX14, TCEAL8, HSPA8, SERPINF1, SNRPE, TYR, SDC2, SKP1, FHIT, MRPL34, GTF2H5, SMIM30, GAL, SYNGR1, NAA38, SLC22A8, B2M, TTLL4, TIMP1, APLP2, GRN, RACK1, NPW, COX7A2, SRSF6, CCND2, PNRC1, MRPL33, YWHAE, MAP1B, KRT18, RPS27L, FZD3, FTL, TUBB4B, SCG5, ATP6V0E1, NAP1L1, HMOX1, H4C3, MIF, HSBP1L1, YWHAB, PARK7, PGAM1, RDH11, CTSD, TUBB, SQLE, IGFBP5, ENPP2, ROMO1, CCNI, NACA, PITPNA, NFE2L2, HSPD1, MDM4, LOXL1, DYNLT1, STK24, HSPE1, RPS17, TMEM106C, SELENOK, TNNC1, NFIX, RAMP1, PMEL, COX7B, IFITM3, LAYN, NME4, RNASE1, ARID1B, NDUFS5, SELENOF, CRX, NDUFB7, PTPN14, DUSP4, H2AC25, RDX, CIAO2B, EZR, PHPT1, TUBA1B, TMSB10, TIMP2, RPS3A, ACTG1, CD81, COX5A, VAMP2, SOX6, UQCRQ, RPL14, SPATS2L, MEST, SYT1, RAC1, COX6B1, ABL2, RPS9, TTC3, HSD17B2, PSMB5, STT3B, IFITM2, DPYSL2, COL9A3, BEX4, GNG5, SELENOH, CTTN, AQP1, RPL26, ST3GAL5, H1-0, GJA1, RPS4X, VDAC2, LSM4, TPT1, RBM47, NDUFAF3, BEX2, DNAJB9, NCOR2, EMC6, DCBLD2, SMIM26, FBXO32, AKIRIN1, RPL18, PFDN5, RPL27, NPM1, CSTB, RPS13, GULP1, RARRES2, NARF, MT-CO1, MT-ND4, H3-3A, TRA2B, RPL10A, GPX4, NPC2, TMED4, UNC5B, OC90, PMP22, PCCA, SNRPG, SCOC, MAGED1, INSR, CNBP, SERPINH1, ERGIC3, COMMD6, CD164, PPDPF, SEC62, IER3, SQSTM1, CNPY2, RGR, STC2, CAPZA1, TCEAL9, MANF, CSKMT, CBX6, CFL1, DEK, TMSB4X, MT-ND2, SRP14, SOD1, RABAC1, YWHAZ, PCSK1N, CD63, PNKD, TNFRSF14, TIMP3, TPM4, CCNO, TRAPPC2L, HNRNPUL1, RPS10, SERF2, MYRIP, TKT, TFPI2, ACTN4, PFN1, PTMA, GEM, OSTC, HMGN1, NDUFA11, LGALS3BP, ARPC1B, TNRC6B, TSPAN3, GSTP1, CYP2W1, CTSV, BRI3, HES1, FAAP20, PAX6, ANXA2, NDUFA6, IFRD1, HINT1, MDK, SLIRP, CRISPLD1, PRELID1, CDC42, FAM161A, SLC6A20, NAA25, RPL18A, RPL41, EIF2S3, STRAP, RBMX, RPLP2, HP1BP3, DMAC1, SPAG4, SRSF3, KDELR1, RPL3, CDO1, MGST1, DDX5, CCN1, KIF22, ATP1B1, EIF1, HMGB2, RAB4A, SOD2, FXYD1, FAU, ATP5MK, PABPN1, GOT2, C19orf33, PIP4P2, COX4I1, UPK3B, TRPM1, RPS19, LHFPL6, RPE65, MT-ND1, NDUFB8, RPLP0, MORF4L1, EEF1B2, NUPR1, H2AZ2, GABARAPL2, RPL7A, CYB5A, KIF1A, S100A11, BBLN, TXNDC17, EIF3H, HNRNPC, CCND1, CHCHD10, PRSS23, MARCKS, IVNS1ABP, HSP90AA1, RPS7, SNRPD2, MYL6B, CIRBP, DMD, ID2, WFDC2, SLC25A6, RPS16, HLA-B, RPL37A, CDK2AP2, CXXC5, TMCO1, GTF3A, CCDC80, NDUFB1, SOSTDC1, MYL9, SUB1, HNRNPA2B1, EIF3I, VTI1B, TUBA1A, NRBP2, RPS23, DARS1, RNF7, CNN3, TMBIM6, TPD52, MT-ND5, RPS27A, SPON2, DSTN, CLIC6, ACAP1, JTB, ASAH1, APOE, HIF1A, LRATD2, HACD1, PLD5, SLC3A2, OAZ1, CSRP2, ARHGAP5, CNIH1, GLUL, MTCH1, CKS1B, PLXNB2, ARL6IP4, CST3, CLTB, ZFP36L1, CALM2, GSTA1, C1orf122, MITF, SUMF2, TPM1, BTG1, INSIG1, TECR, RPL27A, PHACTR2, RPL21, MORF4L2, NDUFB4, IDH1, SUMO2, SSR2, PLTP, VILL, RBP1, MT-ATP6, UQCR10, EIF3K, UQCRH, CLU, EIF5B, DBI, HTRA1, P4HB, APOC1, RBMS1, WSB1, LTBP3, PFKP, SDF2L1, UBXN1, BLVRB, SSR3, UBE2R2, RPS28, PKP4, SELENOW, S100A1, RPS20, COX6C, PCBD1, WFIKKN2, SHISA5, FSTL1, SRSF5, ITGB8, SELENOP, STMP1, PET100, GUK1, ATP5MC3, HM13, FOLR1, MT-CYB, IGFBP7, HNRNPH1, HMGA1, POLR2L, ALDH1A1, ERH, ZNF706, ARL4A, STARD7, HOMER2, ALDH1A3, TSC22D1, ANAPC16, LGALS1, PCM1, SAP18, EMP3, RPS27, EMP2, HSP90B1, TMEM147, RPL39, RPL32, PCP4, CRYAB, GAPDH, PLIN2, BMP4, EEF1D, KTN1, COTL1, MICOS10, BMP7, GNGT1, TMEM160, SLC16A3, CALR, ITGB1

Column: mmc3.xlsx-CLUSTER_2-Table_S3_Conserved_cluster_markers_PANTHER_Gene_Ontology_pathways_and_differential_expression_for_each_subpopulation_within_the_Common_Subpopulations
Caption: Supplementary Table S3Conserved cluster markers, PANTHER Gene Ontology pathways and differential expression for each subpopulation within the “Common” population
Genes (1053): FIS1, RPS6, MAP1B, NHERF1, PFDN5, MT-ND4L, MCRIP2, POMP, BDH2, SPAG7, ATP5F1D, H3-3B, STX4, CRX, TMEM123, CSKMT, BMP4, ST13, SLC39A12, PRDX1, TSKU, UQCC2, TMCO1, RPS21, CST3, TRPM1, TCEAL8, ATP6V0B, RPS7, GDI2, TXN, MSMO1, PABPC1, PDIA3, RAP1B, OSBPL1A, FSTL1, TRPM3, RPL22, GADD45GIP1, DDX17, HNRNPUL1, CSNK2B, TMEM258, AKR7A2, SUB1, FAM161A, TMEM91, OCIAD2, CCDC80, CALD1, CFL1, PAX6, RPS25, NUDT14, ADPGK, SYF2, CTBS, PDLIM7, TMEM59, SOX4, TPD52L1, MTIF3, CD320, RBMS1, IER3, SURF1, GNGT1, WSB1, UBL5, SMIM26, UBXN6, FABP5, TSPAN3, HES1, SKP1, MRPL33, EZR, MRPL20, HSPE1, SLC6A13, LETMD1, UBB, DHCR24, NREP, BEX2, RHEB, NDUFB8, SQSTM1, CD44, NOP10, KTN1, UROS, SRP14, RGS16, TKT, PCCA, SELENOT, CADM1, AXL, DAD1, ANKRD37, PET100, LDHB, NDUFB7, CYP27A1, TUBA1B, ADD3, NDUFV3, HP1BP3, CLTA, RPS27A, NDUFB11, ITM2B, CYC1, ALDH1A1, HEXA, HNRNPC, MRPS16, RPL35A, BEST1, SETD3, RPL24, SLC16A8, RPL7, MT-ND6, SELENOK, ITGB1BP1, RPL11, DDX3X, RPL10A, MZT2A, HMGB2, SMIM30, PDPN, ACAT1, COX7B, COX7A2L, UACA, PGAM1, RPL36, BLOC1S1, PTMA, IFTAP, TMEM160, PMEL, IDI1, RPL27, ZFYVE16, SNRPG, CNPY2, H1-2, SORBS2, TMED7, SLIRP, HINT1, RDH11, DMD, APC, MYL9, COPS9, RPL13A, CHPF, DPP7, SLC25A4, CARHSP1, RAB7A, SCAND1, TTLL4, ARPC1A, FKBP1A, RPLP2, SLC16A3, TLK1, RPL26, RPL12, PGRMC1, ADTRP, CNN3, CHURC1, TYR, TMEM230, TSPAN5, IVNS1ABP, ZFAND5, MAGED1, NME3, PLIN2, CNGB3, CTSV, PABPN1, CCNO, NDUFB9, SEC63, METTL9, NDUFB1, ITGB8, SOSTDC1, EIF4H, DKK3, CDKN1C, NDFIP1, MDH1, DUT, GOT2, CITED2, SRSF6, GABARAPL2, PHKG1, SRRM1, GPX4, FOXO3, TXNL1, RPLP0, ATOX1, FBN1, PSMB4, CRISPLD1, MMP24OS, RDH5, MLEC, BSG, MT2A, ATP6V1G1, H4C3, MEIS2, PLTP, HLA-C, VASN, MRPS21, HEXB, SSR4, SYT1, NDUFB5, RWDD1, SPNS2, RPN1, COX8A, PTN, C8orf33, CRTAP, BNIP3L, ROMO1, ACP5, SPATS2L, SERPINE3, JTB, BTF3L4, EEF1D, SLC3A2, TPM2, SESN3, ID2, TMEM18, EMP2, KRT18, SAT2, SPON2, DEK, KGD4, ATP5PD, MARCKSL1, S100A10, RPL34, EFEMP1, HSPD1, PDLIM5, B4GALT1, MANF, TMED10, FDFT1, ARL6IP1, HCFC1R1, PLAAT3, PSMB1, COX7A2, ITM2C, HMGN3, HDLBP, CYB5D2, ABL2, ACTN1, YIF1A, H2AZ1, RPS8, ATP5F1B, LRP8, ATP1B2, PTGES3, COL9A2, GNG11, CALM1, BST2, AMOTL2, TMEM47, MAN2A1, TM9SF3, RPL29, TXNDC17, RBP1, PIP4P2, DHCR7, UPK3B, STC2, TECR, GJA1, HACD1, FRZB, KRT8, GTF2A2, SH3BGRL3, SLC25A11, TYRP1, TMEM106C, STT3B, BZW2, SUCLG1, FOLR1, ADAM15, BACE2, RAMP1, PLEKHB1, NPW, TPM1, EIF4G2, SEC62, AFDN, RPS26, YWHAZ, COL18A1, SHISA5, DCBLD2, PSMC1, SIL1, TPGS1, WTAP, H1-10, SMOC2, ERGIC3, YPEL5, CRYAB, ANXA2, PPP2R1A, MDK, PPIA, WBP2, UBA52, GUK1, ZNF462, MARCKS, TFPI2, EIF4A2, LSM4, MTCH1, ATP5MG, DDX6, TPM4, GNG5, SELENOH, BRI3, HIGD2A, GSTP1, SSR2, CRELD2, PCP4, FTL, SRP19, AP2M1, PEBP1, LOXL1, ZFP36L1, FLOT1, FZD3, ACADVL, NDUFS5, RPS28, RPS15, ARLN, TIMP2, RABGGTB, RDX, TIMP1, ABRAXAS1, TSC22D4, PSMB7, TBCA, CTNNAL1, PHYHD1, MAGED2, RPLP1, DYNLL1, S100B, CRIM1, SLC5A3, NMRK2, DOCK7, RAB18, MYL6, CHCHD2, RPL6, ATRAID, SEC11A, LIPG, RPL8, COPE, CDK4, UQCRB, INSR, SNX3, CAVIN1, FBXO32, CHMP5, WFIKKN2, EIF1B, PPP1CB, GNB3, SYNGR1, GTF2H5, STMN1, COA3, MIF, CXCL14, GCSH, SVIP, GAPDH, SLC6A20, PNN, S100A13, MYH9, HNRNPK, MT-CO1, HNRNPA1, EIF3E, SSR3, SLC22A8, GLUL, MT-ND2, EIF1, IFITM3, UQCRQ, RBMX, AQP1, ERP29, EDF1, HACD3, PGK1, CD59, HSPA8, TMEM256, ERG28, KDELR2, RDH10, TM7SF2, LGALS1, GNAS, C1orf122, PFN1, APLP2, SEC11C, GRN, ATP6V0E1, HMGN2, KRT10, PLCE1, ENPP2, ASAH1, GHITM, ERH, OBSL1, PSMD4, SCARB1, GNG7, BBLN, RPS10, SCOC, LAPTM4B, RPL36AL, TSTD1, PERP, GEM, MRPL57, ZFP36L2, MZT2B, TMSB4X, ATP6V1F, RPS23, GSN, NDUFAF3, CCN1, HIF1A, NDUFA6, SEMA3B, ARID5B, NCOR2, HSP90B1, CDH2, GAL, RGR, LHFPL6, ATP1A1, PHLDA1, BHLHE41, RPL23A, ZNF706, PRDX4, SNU13, YWHAE, RPL32, CYCS, OST4, DHRS3, SLC2A12, TMEM147, NDUFA11, RPS4X, H3-3A, MRFAP1, PPP3CA, FLNA, SERPINB9, FBLN1, RPL35, RPS9, ATP5MK, SLC29A4, SERPINE2, MRPL40, TRAM1, GPM6A, BNIP3, CDC42SE1, GADD45B, CCT4, FXYD1, RPS17, TSPAN13, LIMCH1, RPS12, ARPC1B, COX6C, CSRP2, RAB14, POLR2L, CPE, COX6A1, HERPUD1, ADM, SERPINF1, CTSD, EFNA5, SNRPD2, CLTB, TMA7, CD151, SNRPD1, COX17, ABLIM1, COLEC12, RPL15, PTGDS, RHOBTB3, CNN2, FXR1, HLA-A, WFDC2, HLA-B, ACTB, APOE, ARL2, COX4I1, MT1X, YBX1, CALM2, EIF3L, PKM, RPL5, SLC16A1, ZBTB20, MT-ND3, HSPB1, PSAP, MT-CYB, CANX, YIPF3, TMEM132A, ANAPC11, PSMA1, BEX1, TUBB, NPM1, CYP1B1, CD164, PPDPF, VMP1, LAPTM4A, PTMS, EIF4EBP2, IFITM2, EPAS1, CCND2, RPS14, RAC1, HNRNPA0, RAB3IP, CLIC6, RPL3, PCBP1, RPS24, OXA1L, UBC, ATP6AP2, DAAM1, ATP5PB, COTL1, RPL38, IFI27L2, SFT2D1, CSDE1, CRABP2, SRSF5, IGBP1, NPC2, FAM107A, RPL30, RPL10, LMNA, EMC10, PRAP1, TCEAL9, LAMTOR5, WFDC1, RPS18, HNRNPA2B1, C1QBP, SLC6A8, MGST2, INPP5K, NSFL1C, RPS15A, COX7C, RPS13, SET, ELOVL5, SEMA3C, MEST, CHID1, OPCML, SYNE2, SNRPD3, AKIRIN1, PGLS, RPL37A, MRPS18A, MRPL43, ERLEC1, NFIB, NUCLEOLIN, ERMN, C19orf53, COMMD6, PCBD1, NAA25, AP1S2, BTF3, DNAJB9, TSPAN10, CCNI, SMIM7, MT-ND4, FLRT3, EFR3B, POLR2G, SDF2L1, NDUFA13, NAA38, NEU1, TMEM126B, TPRN, ACTN4, SFRP5, NDUFA5, DENND10, SLC25A6, P4HA1, ANKRD28, INSIG1, APOC1, ARPC5, RPS16, SLC23A2, FAM162A, RACK1, DNPH1, TTR, SDCBP, ALKBH7, PSENEN, B2M, ATP5ME, DYNLL2, PRSS23, CHLSN, CEBPD, IGFBP7, RNASE1, LMAN2, VDAC1, ESD, LRATD2, SELENOW, HOMER2, HSF1, FOS, NACA, PNKD, CHRNA3, RPL37, VDAC2, PARK7, TACC1, UGP2, ATP5MC2, RPE65, TTC3, LPCAT1, REX1BD, ALDH9A1, VAPA, RBX1, RPS2, EGR1, TSPYL1, MYL6B, PITPNA, NCCRP1, HNRNPH1, HMGCS1, ST3GAL5, RPS3, HSPA5, TRMT112, NOG, DYNLT1, NDUFB2, ASPH, TRIR, ARPC2, CYSTM1, VIM, MICOS10, DCT, YWHAB, PLAC9, UQCC5, GDF11, EIF2S2, HSD17B2, MFAP3L, VRK3, ATP5MC1, PNRC1, HMGN1, SAP18, SOD1, SCG5, WDR83OS, COXFA4, TMED3, NME4, MT-ND1, NAP1L1, PTP4A1, MRPS28, ABHD14A, CKS1B, RPL9, AVPI1, RPL7A, TSC22D1, UQCR10, RPL31, CLTRN, EIF3K, DDT, SLC25A5, PCDH7, CXXC5, ACTG1, PNISR, MGST1, RPL4, RTN3, CA9, REEP5, SDHAF3, FTH1, RPL27A, CCDC28B, SLC12A2, SLC25A3, MYL12B, UQCC3, BRK1, IGFBP2, UBE2D3, SCD, CLCN3, MYL12A, LITAF, TCEAL4, H2AZ2, CLU, ST3GAL4, TMEM192, FBXO21, GPNMB, PPIB, RTN4, ABCC5, ITGAV, NDUFB3, NDUFB4, RPS29, PAQR4, C1R, S100A11, ZNF106, TOMM7, SUMF2, SPARC, P4HTM, KRT19, COXFA4L2, SERBP1, RPL13, C12orf75, GGA2, MEAF6, DSTN, SGK1, PHACTR2, PLD3, EIF3D, RARRES2, DNAJC3, BTG1, IDH1, CCND1, NMT1, LGALS3BP, RELN, PMVK, RPL21, STRIP2, TIMM13, MAB21L1, POLR1D, ZCRB1, SMC6, UQCRC2, RPS27, PSMB5, TIMP3, DPYSL2, RPS20, SCAMP1, MFF, CTTN, SUMO2, SPCS1, SEC61G, TPT1, HSP90AB1, NDUFA1, HMOX1, DNAJC1, GOLGA4, COL6A1, CNIH1, SSR1, SMIM14, SERP1, LRPAP1, RPL14, ELN, ELOB, PSMA7, ATP5F1E, BEX3, PCBP2, CALR, ARL3, CRPPA, CLDN19, NUPR1, APOLD1, MORF4L1, MT-ND5, SELENOF, BCAT1, COL8A1, BCO1, ATF4, TPI1, IGFBP5, RPS5, RPL36A, NDUFS7, FHIT, MORF4L2, SFRP1, SLC7A8, EEF1A1, CSPG5, PLD5, LBH, CXADR, RPL41, STK24, H2AC25, GOLM2, TMEM179B, MT-ATP6, TMEM14C, RPS11, ATP5IF1, KIF1A, MRPL14, ANKRD11, EVL, SARAF, P4HB, NENF, PRKAR1A, SERF2, LAYN, PIGP, TZMP1, SLC2A1, CUTA, ESPN, STMP1, ATP5MJ, ANXA4, CD63, RPL18A, NEDD8, RPL18, COPZ1, AP2S1, CTSH, ZMAT3, TSPO, KCNJ13, NDUFA8, UQCR11, ABHD14B, EEF2, GAP43, GSTM3, TMEM208, CIRBP, CTSB, EEF1B2, ITGB1, LAMTOR2, MESD, VKORC1, PRDX3, OCIAD1, RPL19, TUBA1C, TAF7, ADAD2, HTRA1, PRELID1, CPEB4, TUBB4B, RNF181, SLC39A6, SLC7A5, GET1, ARRDC3, ENO1, PRNP, TUBA1A, SNRPE, RBM3, PLOD2, HMGB1, SELENOP, PRSS33, CISD1, MT-CO3, RNF152, EIF2S3, MRPS6, DAPL1, RPL39, NELL2, HSP90AA1, DUSP4, GRINA, ALDH1A3, FAU, CCDC167, MIEN1, HM13, ORMDL1, GADD45A, AMFR, TBL1XR1, TMSB10, EIF3M, TMEM167A, CCDC85B, ANXA1, DBI, EIF5A, CTSL, SULF1, ANP32B, JPT1, FKBP2, PCSK1N, CSTB, NR2F1, IER2, RAD21, LDHA, RPL17, TAX1BP1, SAT1, NICOL1, ARL4A, COX6B1, SRSF3, RHOB, RPS3A, BLVRB, IFI27L1, GULP1, PDIA4, NDUFA2, STC1, CYP2W1, SMS, CALM3, SQLE, UXT, NUCKS1, PFDN4, SOD2
